Paper: PMC10121499
Gene lists read by software from the paper's tables and supplementary files (Rummagene). Names were converted to human gene symbols, whatever the organism studied; row order is not kept.

Column: 11356_2023_Article_26249.nxml--Factors
Caption: In **1**  Effect of different nitrate concentrations under light and dark condition on the growth and biochemical composition of Chlorella cells grown in phenol-free culturesControlsC1C2C3C4C5C6C7C8C9C10
Genes (8): C3 C9 C4A C12orf57 C2 C6 C7 C5
